Paper: PMC10353257
Source: Rummagene, which extracts columns of genes from supplementary tables. Genes are given as human symbols even where the study used another organism, and not in the table's order.

Column: LM053758Haw.pdf-2-Unnamed_0
Genes (9): TAC1 SRPX2 PYY TRH CCK TFF2 GPI NPY GRHL3
